Paper: PMC11035574
Gene lists read by software from the paper's tables and supplementary files (Rummagene). Names were converted to human gene symbols, whatever the organism studied; row order is not kept.

Column: 41598_2023_44118_MOESM2_ESM.xlsx-Table_1-Unnamed_17
Genes (531): FOXO3 STAG2 SRGAP3 ROS1 FOXO4 PWWP2A CDK4 HLA-A FAT1 AR NCKIPSD AXIN2 CDC73 MUC1 NFKBIE PPARG MED12 B2M ARHGAP26 GOPC LMO2 PLCG1 MLLT11 AFDN PLAG1 MAPK1 OLIG2 CARS1 PRCC CBFA2T3 FLT4 CRLF2 KDM5C PTEN PDGFRA SEPTIN6 ASXL1 BCOR SDHC PAX7 AKT2 TRIM27 STK11 ARID2 MLH1 ZNF331 NUP214 CCNB1IP1 CDH1 CNBP DEK CHIC2 SPOP CLIP1 EP300 ACVR1 LEF1 SMAD3 TET2 TSC2 CLTC TRAF7 TFG TP63 PSIP1 ERCC2 PHF6 ETV6 SRSF2 RSPO2 PMS2 EXT1 HMGA2 NONO POU5F1 SOCS1 RUNX1 KMT2C ATP2B3 GRIN2A NFIB IKBKB TCF3 LHFPL6 DNM2 OMD PRDM16 CARD11 NFE2L2 VTI1A FLCN STIL SDHB PTK6 ETNK1 CCNE1 ELN HMGA1 TP53 PTPN11 TNFRSF14 ACSL6 HSP90AA1 LRP1B BTK ERCC3 FANCF FANCG ZRSR2 BRD3 MSH6 ARHGEF12 IL6ST RPL5 MLLT1 ALK IL21R DDR2 PPP2R1A FANCA NCOR1 HOXC11 ERBB2 IDH2 FUS MAP2K2 ACKR3 ABL1 CDKN2C RB1 DDX3X CHEK2 BAP1 AFF1 TPR YWHAE HEY1 MSI2 GATA1 TTL TLX1 BRD4 H3-3A MLLT3 KLF4 ZBTB16 ATM MITF SMARCB1 PER1 CHD4 KCNJ5 JAK2 RHOH MDM4 DICER1 FIP1L1 RAP1GDS1 DROSHA MEN1 PTPN13 KEAP1 IDH1 NIN NDRG1 FUBP1 KRAS MSH2 CCND2 GMPS CHCHD7 CDKN1B FBXO11 NFATC2 KIF5B LCK MUTYH SH2B3 TCL1A CRTC3 RUNX1T1 CRTC1 PPP6C IKZF1 WRN MAML2 GNAS FLT3 XPA NCOA1 RHOA HOXA13 MSN CBL PRKACA FGFR3 SMAD2 MN1 EXT2 PBX1 TPM4 WIF1 SETBP1 MALT1 HOOK3 CD274 CSF3R DAXX TFRC SS18 CTNNB1 QKI TSC1 BRAF RMI2 ATIC PAX3 PIM1 CBFB COX6C NUTM1 BCORL1 EPAS1 TFE3 EZR CEP43 PDCD1LG2 UBR5 LIFR BRIP1 SMO SDC4 SEPTIN9 ITK SND1 HNRNPA2B1 LYL1 SPECC1 CD79A PCSK7 HOXA11 MDM2 JAZF1 SMARCA4 HOXA9 SLC45A3 DNMT3A CCND3 PREX2 CXCR4 ELK4 PTPRC CDK6 SUZ12 ERG AXIN1 TSHR TOP1 APOBEC3B ERCC5 SBDS NOTCH1 NBN CEP89 TRIM24 JUN CCDC6 PHOX2B KDSR SH3GL1 NSD2 BRCA1 USP8 SUFU FEV ABI1 WDCP ESR1 POT1 PIK3R1 CUX1 RNF43 RAD51B NPM1 CDKN2A EIF3E CIITA SMAD4 FBXW7 POU2AF1 PICALM CALR KAT6A HRAS CTCF LZTR1 FOXA1 IL2 ERBB3 STAT6 SPEN DNAJB1 KMT2D BCL10 H3-3B FGFR2 ELF4 EBF1 CEBPA ERBB4 TBX3 NF1 HSP90AB1 MRTFA STAT3 AFF3 HLF COL1A1 CASP8 ATF1 MYD88 RBM10 RPL10 MAX PAX8 PMS1 EML4 FAM131B MAP2K1 NSD1 P2RY8 REL FGFR1 HERPUD1 PPM1D ELL ETV4 ARNT CANT1 NRAS ZFHX3 TBL1XR1 LRIG3 GAS7 NKX2-1 GNA11 RPN1 PALB2 RAC1 ATRX CMC4 FOXO1 EZH2 FANCE RARA HIF1A CCND1 CREB3L2 PAFAH1B2 NUMA1 BCL11A HNF1A PAX5 CREB1 XPC NF2 FH DCTN1 NTRK3 PTPRK FHIT ATP1A1 KAT6B FLI1 ETV1 FANCD2 BRCA2 BCR EIF4A2 NUTM2B SDHA NOTCH2 MYB RANBP2 POLE STRN RAF1 PDE4DIP HIP1 MAF PRF1 ALDH2 MYCN TET1 SFPQ PDGFRB KNL1 GPC3 CLP1 TENT5C STAT5B PATZ1 KLF6 VHL U2AF1 MYOD1 IRF4 CNTRL SETD2 PCM1 BUB1B NAB2 DDIT3 KDR FOXL2 RSPO3 FNBP1 SYK CREBBP PBRM1 KTN1 RBM15 RAD21 ETV5 KLK2 BCL7A BCL6 MNX1 KIT AFF4 BCL3 RANBP17 MLLT10 CD79B PTCH1 SEPTIN5 SDHD ARID1A XPO1 MYH9 MYO5A CDH11 ERC1 SS18L1 PDGFB NCOA2 NRG1 BIRC3 TMPRSS2 GOLGA5 RALGDS LMO1 PPFIBP1 TFEB GATA2 PRRX1 RECQL4 WWTR1 LMNA SET DDB2 TCF7L2 TAL1 TRRAP CDX2 MPL SRSF3 NTRK1 NUP98 BCL11B TRIP11 GPHN LSM14A NUTM2D TLX3 NFKB2 MAP2K4 SDHAF2 BTG1 CD74 HOXC13 SSX1 CYLD TCF12 BLM MET GNAQ TFPT MTOR CIC IL7R ASPSCR1 CAMTA1 PML WAS LASP1 TNFRSF17 JAK1 MAFB FCRL4 SLC34A2 ECT2L EPS15 TPM3 ERCC4 TERT SHTN1 THRAP3 LCP1 ACSL3 SF3B1 DDX5 NACA AKT1 NSD3 TNFAIP3 RPL22 EWSR1 JAK3 CACNA1D COL2A1 CNOT3 PRKAR1A EGFR BCL2 GATA3 DDX10 MAP3K13 NT5C2 CBLB RET

Column: 41598_2023_44118_MOESM4_ESM.xlsx-Table_1-A_full_ranked_list_of_candidate_genes_predicted_to_be_cancer_associated_by_our_model
Genes (1067): NGFR GAB2 KAT7 CDK8 INTS1 ZFR STK25 RB1CC1 KHSRP TDG FES RABEP1 DCAF1 APBA1 FKBP8 TRAF6 BABAM2 NUMB SHC1 SNAP23 ITSN1 NCKAP1 PACSIN1 STAMBP ZNRF1 TRIO NLK HSPG2 SGK1 MYOG FOXP1 LIMS1 UBC VDAC1 ILF3 UBE2U LBR PRKD1 CD247 RPTOR TK1 RAP1A RFX3 AP2M1 PPP1R12A CDK1 DISC1 TFAP2B SPECC1L SUPT16H AP1B1 NFIX RNF185 SRRT ACTG1 PPARGC1A NR4A2 APP CSNK2A2 RERE PIAS3 BMI1 SFN ATG16L1 PRKAR2A RHEB RBM4 REV3L CHD1 GNAI1 EXOC4 HDAC9 IRF5 TOP2B PPFIA2 DCC PTK2B LRP6 PAXIP1 PIK3C2A MMP2 HSPA5 TAF5 BTRC ARIH2 ATF7IP GNB1 COPS6 IRF8 DAB2 CTNNA1 RAD54L2 POGZ MAGI1 CTTN MKLN1 IKZF3 CUL1 RUNX3 NUP62 FBXW8 NTRK2 AP1G1 CSK FANCL ACTN1 CHUK RAB27A ZNF423 LNX1 SMARCC1 FXR2 CCDC85B SP1 STARD13 EPHA3 INTS5 ZBTB7B PTPRZ1 USP42 BMAL1 CANX PIAS4 IKZF4 DOT1L PRKAR1B HSF1 RAB1A CDC42 SF3B2 GRIK3 EIF3H SIAH1 RBPJ CTBP2 ARHGEF2 IGF2BP2 CSNK2B POLD1 ITGB2 HSPD1 OTUB1 EPN1 THRA RPS6KA2 RNF2 ARID4B PABPC1 GSN PRKCQ ARHGEF7 HNRNPA1 ZC3H13 TBX21 KPNB1 UIMC1 HADHA BANP SNAP25 KPNA1 VAV1 PRKCD CBX3 STK24 NUP153 PHC2 YWHAQ BLMH SMARCA2 CCNB1 VEGFA PRKG1 PFN1 CEP72 ABLIM1 MED13L CSNK2A1 PROX1 DYRK1A NPEPPS ERBIN PPP3CA MAP3K8 GAK MARK1 HDAC5 ACTR3 RBBP8 HDAC7 SPRY2 UBE2Z PPP1R8 MAPK8 HIVEP2 PRRC2A DBNL MCM6 STC2 NCK2 KCNA3 HNRNPD AHR FANCM KAT2A MED13 SORT1 TAF6 PPM1G ETS1 EPOR EIF6 BARD1 RNF10 ODC1 SKP1 DPY30 DYNC1H1 XPO6 MYBL2 JARID2 UBE4B HCN1 VIM RPLP1 NDN FEZ1 GFAP GRID2 ASH2L HNRNPC EPB41L2 NR3C2 MGMT SMAD1 SH3GL2 NHERF1 MTPN GRIK2 PPFIA1 SNX6 CDK5RAP2 PLK1 ORC2 WASF2 SLC3A2 HSPA4 ACVR1B INTS6 TEC SNAI1 PHB2 TNKS DNAJA3 KAT8 MAP3K1 MCL1 CRKL IGF1 LCP2 NR2F1 SKIL WWP1 STRN4 COPS3 DDX23 SP3 POU2F1 PPP1R10 KBTBD7 HSD11B2 SATB1 CUL5 MAD2L1 MYCBP2 INPPL1 CCT8 PHLDA3 CIT MAFG CHAF1A GUCY1A2 GRB14 PCBD2 HTT ASF1A TUBB2A EPHB2 PPM1B DLG1 ATF6 MAPK9 LRP2 APLP2 FHL2 GATA6 SPATA2 ITGB1 YY1 GRIP1 ZBTB9 SMAD6 IKZF2 SRC SCNN1A DLG4 YAP1 PIK3C2B SNRPN TNF UPF2 ATN1 TAF1B APPBP2 HDAC2 RBPMS TBP EGLN1 CDC5L AMFR STXBP1 TPI1 CDC25A MAP3K3 TRIM33 CNOT1 PTPN6 PIAS1 BMPR1A GLI2 CSMD1 STX1A EPHB1 TUBG1 CDYL PLAGL1 MARK2 EHMT2 SOX6 RPS19 SMARCA5 PPP2R2C TRIM29 HEXIM1 SUPT5H FBXW11 KCNA1 ACTB CDK2 GRN MYOCD MEF2D FLT1 ATR HIPK1 SLC25A12 TP73 NOS1 SUMO3 ROCK1 CNTFR CAV1 PTPN12 HGF NELFB PIK3CA SYNCRIP TP53BP1 NOTCH3 SSB CTCFL IL1RAP E4F1 PPARGC1B BIRC2 MEIS1 WDR82 TLN1 PDCD10 RPS6KB1 BMPR2 EFNA5 TAB2 TRPC4AP AMIGO1 BCL2L1 TCOF1 TTBK2 MAPK8IP1 CADPS RBBP6 S100A8 PRKCA POU4F1 BMP7 IGF2BP1 NEK6 ATXN7 SRSF1 PRMT1 MEPCE KPNA6 NFKBIA APAF1 MAP3K11 MED23 CHEK1 AEBP2 DNM1 IGSF21 MTA1 TUBB LAT CDKN1C PHF21A USP15 FOSL1 SNCB SNRNP200 RACK1 MACF1 SAFB MCM2 DPPA2 LMNB1 MAPKAPK2 DHX9 MED24 PPP1CB IGF2BP3 NPHP1 LINGO1 ELF3 RRAS2 KHDRBS1 ATG5 ATF2 TRIM28 PAK2 CBX4 AMBRA1 FZR1 CHD8 EEF1A1 SERPINA1 ZEB2 FBLN2 FTH1 XRCC6 TGFBR1 PAFAH1B1 PHB1 COP1 MMP14 DDB1 ACLY CTR9 GABPA AURKA RCOR1 DAPK1 C1QBP KDM5B ZMIZ1 BAZ1B MYH10 DTL CCNA2 BAG3 PRSS23 ACTN4 PKP2 PSEN2 IRS1 CDK5 SCN5A NEDD4L COPS2 IL2RB HGS NCOR2 UBE2N SQSTM1 PIK3C3 TRIP4 RAI1 CRK MED15 RNF41 YBX1 GTF2H1 PDCD6IP HNRNPK ZNF24 HAND2 RPA1 ACTN2 CLU UBE2E2 PTPN2 RIMS1 RNF216 SERPING1 NCBP1 DDX1 DLG2 DVL3 CNTN1 MGA GNAI2 BAK1 COL4A1 IPO5 ZZZ3 LRP8 YLPM1 PTPRF CHD3 MCPH1 GCN1 CAPRIN1 NR5A1 TRAF2 GIGYF2 NFKB1 KDM1A UPF1 USP12 KIFAP3 SIX3 EEF1A2 CD28 RELA SNAPIN CDH10 TRAF1 COPS5 TLE1 MCC VCL NRF1 CAPNS1 MED16 ASCC3 AIMP2 ITGA5 RNF11 GLUL TRAF3 BECN1 FADD RAPGEF1 RACGAP1 DOCK1 HAP1 FOS SIRT1 USP1 MCM7 WASL ESRRG RBFOX2 PPP2CA MAP4K4 GRIA2 HCK AP2B1 DRD2 UBE2D1 TAF4 MAPK14 SMURF1 POLR2A CRMP1 PDPK1 ESRRA PLEKHA5 PKM PTK2 NR2C2 HDAC3 MAML1 CD2 NR4A3 NEDD4 SLC12A2 MYO7A SLX4 MEF2C RICTOR CRADD TSC22D1 SRF GNA12 NCDN ITPR1 HSP90B1 HIPK2 MARK3 ANAPC7 SOCS6 GRK5 BUB3 RNF111 BACH2 WDR48 MAPK8IP3 APBB1 ARRB1 AKAP13 FHL3 RTN4 PRPF6 USF1 PRKRA SOS1 PHOX2A ZMYND11 PPP4C ATF4 PTGS2 SPTAN1 KRT18 SLC9A1 UBE2D2 XRCC5 CABIN1 SYT1 DVL2 RBBP4 PSEN1 ADD1 TOPBP1 TEAD1 GIT1 USP32 HERC2 DLG5 SUMO1 LAMA4 LRP1 PDS5A PSMD11 MBD2 UCHL5 MDFI SPTBN1 CDKN1A MIB1 ESR2 NEDD9 MTA2 GTF2IRD1 HR LRPPRC ETS2 RAD23B GRK2 TLK1 USP14 TFDP1 WWOX YWHAG TERF1 JADE1 DTNBP1 SAP30L ITCH PRPF40A XRCC4 RFX1 ATG3 NR1H4 MAD1L1 CBX7 SYNE1 SOS2 STAT2 FXR1 RFC3 ARID1B RAD51 SREBF2 DNMT1 MARK4 EFEMP2 CDC20 TIAM1 VAV2 PSMD4 MAP1B MST1R CENPE FN1 PAK5 EPS8 APLP1 XBP1 RBL2 TTN ARF6 BAD TNRC6B GRB2 KRT8 CFL1 TUBA1A SRRM2 RARB SMURF2 FOXK1 TERF2 HDAC1 E2F1 SNRPD3 RAD9A ZMYM2 RYR1 SETD1A PCBP2 HMGB1 PRKCE PPARD ARPC3 TSG101 DHX15 INPP5D CDC37 MAP2K5 RIPK1 XRCC1 ONECUT1 MAPK7 UBE2H UBA5 NRIP1 UBR1 SIN3B VCAN ZHX1 CEBPB FOXA2 HDLBP UBE2K MRE11 CLCN3 MAP3K12 TRA2B E2F3 MNT USP53 DTNB RXRA TNKS2 RASA1 COMMD1 KLC2 UBE2E1 POLB JUNB G3BP1 MCM4 TWIST1 PLCG2 RBX1 PAG1 NDEL1 SMARCE1 UBE2D3 GRAP2 STK39 SF3A1 GNAO1 PRKCZ RBM39 USP3 PARP1 FAF1 TRIM32 EPC1 SMAD7 APC FKBP1A CDC42BPB FBP1 ING3 UBE3A MED1 EHMT1 NR2F2 TEK FMC1-LUC7L2 TERF2IP MAP3K7 ILF2 ANKS1A PARD3 SHANK1 LDB1 ABCD3 DLGAP1 GRB10 EP400 TYK2 EPC2 RREB1 BCAR1 TCEA1 ABI3 CERT1 RAE1 NECAB2 SETDB1 CARM1 MAP2 SEL1L FKBP4 UBR4 RORA BPTF SMC3 BIRC6 RELB MAP3K4 TCF4 USP7 CTTNBP2 ING4 CHFR RAPGEF2 AP3B1 PRLR SPI1 E2F4 USF2 VAMP2 SIX1 PSMC3 REST ZBTB7A SSBP2 SF3B3 DAB2IP PRPF31 AP2A2 EVL SGF29 PSMC6 FYN SMARCC2 PCNA SAP130 OTUD4 PSMA1 NCAN PAK1 CCT3 TCEA2 SYNJ1 PHLPP1 SETD7 MEF2A KAT2B EFTUD2 MGRN1 CD19 PSMD1 TFAP2A NCOA6 ATP2B2 CUL2 IRAK4 GEMIN4 SRPK2 ID2 ERC2 MNAT1 PTPRJ PRKCI PARD3B SREBF1 USP49 IQGAP1 CUL3 KCNJ3 RPN2 UBQLN4 DST CAND1 KMT2A KIF11 CDC25B SF1 LSM4 GATA4 HNRNPU YWHAZ KMT5A RGS20 INO80 SKI EMSY USP25 LYST CRYAB TJP1 RANBP9 DAG1 RNF4 POLH MSX2 HIRA JUP NFATC1 FBL FAS EIF4B TANK HNRNPM CTNND2 SUPT3H ABI2 DDX17 CCNK NUP205 GTF3C1 ZBTB17 CBFA2T2 MECOM KAT5 ADRM1 HDAC4 BRD1 COPS8 ILK PRKCB BIN1 THBS1 RIPK2 CD44 PHYHIP MBD3 ARK2C FRS2 NCOA3 ATG4B UCHL1 AP1M1 RBL1 PPP5C ARHGAP17 STAT5A BTBD2 ISL1 PSMC4 NIPBL PRMT5 ITGA2B G3BP2 MBIP WIPF1 KDM6B MAP3K10 RND3 DMAP1 TCERG1 VCP PPP2R5D ANKS1B IL1R1 FANCI INSM1 GATAD2A COPG1 KDM2B F2 DLGAP4 RALBP1 RRN3 DAB1 RUVBL2 HES1 SIRT6 SCNN1B FGF2 SRCAP CSF1R DSP MACROH2A1 HELLS MAPK10 SYVN1 TRIM2 KIF3A ANK3 SIN3A PSME3 UBE2I MAPKAP1 ATXN1 NFYA SMAD5 NPAS2 MYC CSF1 MAP2K7 SIAH2 GSK3B UBE2E3 PAK4 ANAPC2 MYH11 ARHGAP32 GAB1 HSPB1 CFLAR MORF4L1 GNA13 UBQLN1 KLF5 YWHAB SSRP1 GRIA1 WDR5 WDTC1 PTPRA RAD50 MAP3K5 ACVR2A CUL4A SOCS3 RPS3A CNOT2 USP4 PPP2R5C POU2F2 PSMD7 CTBP1 PTPRS ERN1 HNRNPUL1 DAP3 RFXANK TRIP13 PKN2 VCPIP1 TNNC1 SH3BP2 ESRRB PXN FASLG ARRB2 STUB1 HIC1 ZNF638 USP22 ELAVL1 CLNS1A NFE2 PIAS2 TARDBP PTGES3 NSF RAD17 PAPOLA CDH2 TBK1 CXXC1

Column: 41598_2023_44118_MOESM4_ESM.xlsx-Table_1-Unnamed_1
Genes (1078): BIN1 APP CDC20 PRKCB TP53BP1 MAPK8IP3 STK39 TIAM1 PTPN2 AGO1 CDK2 EXOC4 ATP2B2 PPP1R10 THRA ISL1 ARF6 SIRT6 STK24 UBE3A CUL2 KPNA1 CSF1 XRCC6 SAFB MYBL2 BMAL1 ZEB1 HGF BPTF POLH POLR2A TRIM29 MCM7 TFAP2B KDM1A NUP205 CTNNA1 PCBP2 RICTOR VCP DAPK1 UBE2I SOCS6 ZBTB17 RGS20 DCC APPBP2 TUBA1A CSF1R CUL5 RNF111 FES EIF4B RELA PPP1CB GAB1 CD28 PRKCE TCERG1 NFKB1 DPPA2 SMARCC2 TRAF2 DTL TTBK2 XBP1 ANKS1B BARD1 RFX1 UIMC1 CLU SNX6 ATF7IP EFNA5 RFC3 DNMT1 FBLN2 GRAP2 HIC1 MECOM EPN1 DPY30 HNRNPA1 PABPC1 BECN1 PSMC4 DDX23 SLX4 SMARCA5 RBL1 SCNN1B HSPA4 KAT5 ACLY ASF1A DYRK1A ITGB1 FAF1 TCEA1 SIRT1 ABLIM1 RNF10 ESRRG SPTAN1 BAG6 IKZF2 TEC OTUB1 MAD2L1 PHB1 RPS19 ZMIZ1 PRKRA COPS3 ATG5 STXBP1 PRKAR1B E2F4 IRAK4 ZZZ3 RNF185 SHC1 PHF21A RPTOR ACTN1 GRIP1 MARK3 HDAC5 MTA2 CDC5L SEL1L NFKBIA YLPM1 AP3B1 CNTFR BAZ1B VCL MACROH2A1 CDC42 VCPIP1 RND3 SETD1A PRRC2A DMAP1 SGF29 PARP1 DHX9 RPS6KB1 DYNC1H1 SPRY2 GUCY1A2 DBNL GNB1 FKBP1A RAD17 ILF2 SOCS3 DISC1 PSEN2 GTF3C1 BIRC6 MAP3K1 CLNS1A RAPGEF2 NECAB2 GRID2 FRS2 YY1 SETDB1 STRN4 DOCK1 RNF4 RBPMS THBS1 CDKN1C RNF11 ERN1 COPS6 SHANK1 CNOT1 MCM4 DLG1 KCNJ3 ITGB2 MGRN1 SNAI1 INSM1 NR1H4 TARDBP HCK MNAT1 MARK1 RB1CC1 DAG1 FOSL1 SRRT ELAVL1 PDCD10 PDPK1 SUPT16H ACTN4 PSMD4 GTF2H1 STARD13 NHERF1 RACK1 PTPRA DST ORC2 USP4 KDM5A DAB2 HSP90B1 MCPH1 RPS3A PHLPP1 SNAP25 SYNJ1 SLC9A1 UBE2D1 MED13L RIMS1 HDAC7 TBK1 NRIP1 PKP2 RAP1A GEMIN4 RFX3 MED24 LCP2 SPTBN1 RUVBL2 KLF5 XRCC1 GIT1 COP1 ZHX1 PRKCI HR CXXC1 RPLP1 RHEB SUPT5H ARIH2 UBQLN1 GRB14 TUBB SIX1 SGK1 SUMO3 SYNCRIP ERBIN BLMH KAT2B DLGAP4 DAB1 PRKD1 SCNN1A STAT5A PLEC LAMA4 COL4A1 ARID1B ACTG1 RFXANK ADRM1 LRP1 STAMBP MAP3K10 CADPS ZNF24 KIF11 PPP5C MBD3 DVL3 NPEPPS GRIA1 CDC37 FN1 ACTR3 ANKS1A PRSS23 CFLAR PAPOLA HNRNPM FOXK1 TFDP1 EP400 MAPK8IP1 PHC2 FKBP4 RORA PIAS2 UBR4 ZNF638 AMIGO1 DVL2 TRIM33 AP1M1 MEIS1 SF3B3 FEZ1 PFN1 APBA1 ATF2 TBP DCAF1 ATG4B CDK8 COPS2 NR5A1 TRIM28 MYCBP2 SNAPIN APLP2 CD19 PSMC6 PKN2 CBX3 SMARCA2 DAP3 RAD54L2 MGMT MTA1 MKLN1 BANP UBE2H LYST AURKA USP42 JADE1 MAPK10 SOS2 CUL4A PSMD7 BRD1 MAP2 PSMD11 MYOCD HDAC9 SLC25A12 TYK2 PHYHIP NELFB TNKS2 SMURF2 UBE2E1 APLP1 TOPBP1 FGF2 SIAH2 NCOA3 GNA12 HIRA CEP72 RALBP1 PPM1B RPN2 TEK PPP2R5D GRIA2 HAP1 TRAF6 PHLDA3 PRKG1 GRB10 CTTNBP2 MSX2 KIF3A HADHA NCKAP1 PPP1R8 KCNA1 CLCN3 MAPK8 RABEP1 IL1RAP RBL2 LINGO1 ILF3 PTGS2 KDM2B SQSTM1 ERC2 LAT USF2 CTTN SLC12A2 SPI1 MEF2D EEF1A2 PAK2 NGFR ARRB2 FZR1 FANCM AIMP2 WDR5 RAD50 EMSY HDAC4 SYNE1 APC CABIN1 S100A8 COPG1 NRF1 BMP7 HES1 CEBPB MAP3K5 BCAR1 EHMT2 TSG101 RNF216 TP73 CTBP1 SIN3A USP53 ID2 ATXN1 INTS5 CDC25A HIPK1 HNRNPUL1 IKZF4 INPP5D TEAD1 NR2C2 MAPKAP1 HELLS RNF41 SP3 GABPA TAF6 PTK2B RIPK1 PCNA STUB1 MAML1 SREBF1 KRT18 MAP3K12 GSN SUPT3H RARB PRKCQ HERC2 ACVR2A LRP8 VEGFA YWHAZ PACSIN1 FXR1 PIAS3 MED15 ROCK1 MAFG SPATA2 MAP3K11 AEBP2 SRPK2 PPARD TAB1 EGLN1 BAK1 MBD2 PRPF6 DLG5 KDM6B HIPK2 CDK5RAP2 RAD23B STK25 HSF1 CUL3 CSNK2B CAPNS1 SLC3A2 TNF ARPC3 LUC7L2 PRPF31 TRIP13 MARK4 CHD8 XRCC5 TNKS PTPN12 ARHGEF2 LRP2 CHEK1 CDYL LDB1 UBC CCNA2 SETD7 RAPGEF1 PDS5A TCEA2 TRAF3 SMAD5 HNRNPC HEXIM1 RCOR1 ETS2 CAPRIN1 UBE2D3 PAK4 POU2F2 ABCD3 REV3L PARD3 CD2 DDB1 TRIP4 XPO6 ACTA1 CCNB1 DAB2IP TUBG1 GAB2 FBP1 RAB1A RNF2 HTT UPF2 FANCI ZFR CRKL PXN BAD CNTN1 MEF2C PTPRZ1 ABI3 CTCFL ZBTB9 IGF2BP3 CSNK2A1 FHL3 TAF5 PPARGC1B FLT1 UBE2E3 FHL2 SKI CRK CTR9 SFN ATG3 AGO2 OTUD4 MYOG DTNB ASH2L GAK MAP3K8 HDLBP CSNK2A2 MAP4K4 F2 SSBP2 PTK2 WWP1 RBBP4 ATXN7 RAI1 HSPG2 AMBRA1 DTNBP1 GLUL MYC AP2M1 NR4A2 MED23 RPA1 USP14 ADD1 RANBP9 RXRA TDG WASL TTN POGZ DNM1 AHR AP1B1 ZBTB7A IRF8 GLI2 GIGYF2 NDEL1 ZC3H13 ARRB1 SYT1 RBFOX2 NCK2 TNRC6B DNAJA3 IRS1 NSF RIPK2 MAD1L1 CHD3 MGA WASF2 MARK2 ZBTB7B IGF1 EIF6 EPC1 VDAC1 TGFBR1 RBPJ NEK6 JARID2 G3BP2 FAS EIF3H ZNF423 UBE2U ZMYND11 DLGAP1 BTRC E2F3 SSRP1 BAG3 G3BP1 USP1 MCC XRCC4 MIB1 CRYAB ARID4B IL1R1 NFATC1 TUBB2A JUP RAD51 IKZF3 EPOR ASCC3 MACF1 HNRNPD RBM4 MCM6 APBB1 UCHL5 CDC42BPB SMC3 ITGA5 RBM39 TWIST1 SRSF1 SIN3B HDAC3 MAP3K4 DLG4 NOS1 MYO7A GNAO1 ING4 TANK ODC1 CHUK VIM APAF1 PPP2CA PROX1 MAP2K5 HDAC1 KHDRBS1 MAP3K3 ARHGAP32 PPP4C PRLR SERPING1 HSPA5 CD247 CDKN1A GNA13 ESRRA FYN MYH10 TLK1 RACGAP1 LRPPRC PPM1G MORF4L1 DOT1L HAND2 TRIO CSMD1 PTGES3 UBE2K PIK3C3 RRN3 TRIM32 GRIK3 CBX7 GNAI1 NLK SREBF2 TOP2B HGS SKIL ANAPC2 ARHGAP17 ATF4 ESRRB DRD2 MAGI1 GATAD2A ACTC1 CRMP1 RYR1 HIVEP2 CD44 PPP3CA FBL DDX1 CCT3 PIK3CA E2F1 SNRPD3 CDK5 PLK1 NEDD9 HSD11B2 FANCL SPECC1L NPAS2 ABI2 HMGB1 GNAI2 SMAD6 FOXP1 CDH10 PIAS1 DDX17 LIMS1 SIAH1 PRKCA TBX21 WDTC1 MTPN KAT2A FKBP8 STC2 PPFIA2 UBA5 EPHA3 CAND1 RUNX3 PSME3 MAP2K7 PHB2 FTH1 KAT7 ITGA2B USP32 MCL1 FADD PTPN6 MED1 ARHGEF7 ATR HDAC2 NCOR2 FBXW11 BMI1 RAE1 HSPD1 GRK5 CARM1 AP2B1 USP25 GCN1 CDH2 PSMD1 PTPRS ZEB2 PPP2R2C NPHP1 TNNC1 RELB MMP2 CENPE YBX1 SORT1 CRADD YWHAG SMAD1 KRT8 REST KDM5B UBE2E2 UBE2N GTF2IRD1 TK1 SH3GL2 WWOX NCOA6 SH3BP2 IQGAP1 ITCH PIK3C2A PSEN1 C1QBP VAV1 PRMT5 MEPCE MMP14 EPC2 DHX15 MRE11 EPB41L2 CHAF1A MST1R TLE1 RREB1 SCN5A NFIX AP1G1 TSC22D1 ESR2 PRPF40A GSK3B EHMT1 IGF2BP1 AKAP13 USP12 LRP6 KMT5A NR2F2 HSPB1 NUP153 EPS8 GRIK2 INTS6 MYH11 SNAP23 PPFIA1 NCAN ILK GATA6 TERF2 ACTN2 MDFI AMFR TJP1 NCDN TERF1 BCL2L1 EPHB2 PIAS4 ATF6 KBTBD7 FASLG NOTCH3 SAP30L SMAD7 USF1 BIRC2 BACH2 PIK3C2B PLEKHA5 TCOF1 SRRM2 ARK2C INPPL1 SMARCE1 NFE2 UCHL1 BABAM2 SF3B2 FOS SYVN1 RPS6KA2 NFYA KMT2A DLG2 CERT1 COPS8 CTNND2 NEDD4L SRCAP MED13 PRMT1 USP49 ONECUT1 MAPK14 PTPRJ SERPINA1 SSB KCNA3 ZNRF1 ING3 PCBD2 BMPR1A PAK1 CNOT2 PRKAR2A VCAN AP2A2 TGIF1 CSK RBX1 CDC25B PAFAH1B1 FBXW8 KAT8 EEF1A1 PLCG2 VAV2 PKM PDCD6IP DSP ACVR1B JUNB CCT8 RTN4 CBFA2T2 TCF4 ITSN1 SF3A1 RAB27A CANX WIPF1 TRIM2 POU4F1 RRAS2 ANK3 ZMYM2 GFAP TFAP2A SIX3 UBE4B RERE NTRK2 SUMO1 RASA1 ATG16L1 EFEMP2 PLAGL1 ANAPC7 UBQLN4 SATB1 CDK1 RAD9A ITPR1 LNX1 MAPKAPK2 EFTUD2 GRK2 CHD1 NCBP1 MED16 TRPC4AP CUL1 EVL CFL1 TAF1B NUP62 TRA2B TERF2IP USP3 ETS1 PPP1R12A MAPK9 KIFAP3 SP1 SKP1 VAMP2 STAT2 YWHAB PRKCD UBR1 SRC MEF2A SOX6 POU2F1 SRF YAP1 PPARGC1A LMNB1 POLD1 WDR82 CIT ACTB YWHAQ CBX4 HNRNPK IL2RB USP22 WDR48 NEDD4 NIPBL POLB SMARCC1 ELF3 PRKCZ UBE2Z CAV1 PALS2 USP7 INO80 KPNA6 TRAF1 TPI1 CCDC85B TLN1 NUMB IRF5 ATN1 FXR2 BMPR2 MBIP RBBP6 NDN INTS1 SOS1 PSMA1 PAK5 E4F1 NR2F1 BTBD2 MCM2 RBBP8 TAF4 MAPK7 GATA4 IGSF21 MNT USP15 NR3C2 TAB2 PPP2R5C PHOX2A CHFR CTBP2 GRN PAXIP1 SAP130 LBR PARD3B COPS5 SNRPN KHSRP GRB2 IGF2BP2 MAP1B SNCB SMURF1 KLC2 COMMD1 CCNK HNRNPU SF1 PSMC3 STX1A PAG1 PTPRF BUB3 LSM4 KPNB1 EPHB1 MAP3K7 HCN1 UBE2D2 UPF1 NR4A3 FOXA2 SNRNP200 IPO5
